Gene lists read by software from the paper's tables and supplementary files (Rummagene). Names were converted to human gene symbols, whatever the organism studied; row order is not kept.

Genes (2058): AAGAB, AAK1, AARSD1, AASDHPPT, ABCA10, ABCA3, ABCA5, ABCB9, ABCC12, ABCC8, ABCF3, ABCG2, ABCG4, ABHD10, ABHD12, ABHD16A, ABI2, ABLIM2, ABR, ABRACL, ACADSB, ACAT2, ACLY, ACOT4, ACOT7, ACOT8, ACP1, ACP2, ACSL6, ACTR10, ACTR1A, ACTR1B, ACY3, ADAM11, ADAM22, ADAM23, ADAP1, ADARB2, ADCK1, ADCY1, ADD1, ADD2, ADGRA1, ADGRB2, ADGRL1, ADO, ADORA1, ADRA1D, ADSS2, AFG3L2, AGK, AGL, AGPAT3, AGRN, AHNAK2, AIFM1, AKAP11, AKAP6, ALDH1A3, ALDH8A1, ALG13, ALKBH6, ALKBH8, AMACR, AMIGO1, AMN1, ANAPC1, ANAPC15, ANAPC2, ANAPC5, ANAPC7, ANK2, ANK3, ANKMY2, ANKRD13C, ANKRD13D, ANKRD24, ANKRD29, ANKRD34A, ANKRD34C, ANKRD39, ANKRD52, ANKRD54, ANO1, ANXA6, AP1AR, AP2A1, AP2M1, AP3B2, AP3D1, AP3M2, APBA2, APBB1, APBB3, APC2, APEH, APEX1, APP, APPBP2, APPL1, ARC, AREL1, ARF3, ARF5, ARFGAP1, ARFGAP2, ARFGEF2, ARHGAP20, ARHGAP44, ARHGDIG, ARHGEF11, ARHGEF2, ARHGEF4, ARHGEF7, ARHGEF9, ARIH1, ARIH2, ARK2C, ARL1, ARL4D, ARL6, ARL8B, ARMC1, ARMC7, ARMC8, ARMCX3, ARMCX4, ARMCX5, ARPC1A, ARPC5L, ARRB1, ASAH2, ASAH2B, ASAP2, ASB13, ASB8, ASH2L, ASL, ASNS, ASPHD1, ASPHD2, ASPNAT, ATAD1, ATCAY, ATG13, ATG14, ATG16L1, ATG2A, ATG2B, ATG4D, ATG9A, ATL1, ATMIN, ATP13A2, ATP1A1, ATP1A3, ATP1B1, ATP1B3, ATP2A2, ATP2B1, ATP2B2, ATP5F1A, ATP5F1B, ATP5F1C, ATP5F1D, ATP5MC1, ATP5MC3, ATP5MJ, ATP5PD, ATP5PO, ATP6AP2, ATP6V0A1, ATP6V0D1, ATP6V0E2, ATP6V1A, ATP6V1B2, ATP6V1C1, ATP6V1E1, ATP6V1G2, ATP9A, ATR, ATRN, ATRNL1, ATXN1, ATXN3, ATXN7L3, ATXN7L3B, AUH, AVL9, B3GALT2, B3GNT7, B4GALNT1, B4GALT2, B4GALT6, B9D1, BABAM1, BAG1, BAG6, BASP1, BBS5, BBS7, BCAP29, BCAS3, BCL11A, BCL11B, BCL2L2, BCL7B, BDH1, BECN1, BEND6, BEX1, BEX2, BEX3, BEX4, BEX5, BICDL1, BIVM, BLTP1, BLTP3B, BMERB1, BMPR2, BNIP3L, BORCS5, BPNT2, BRAF, BRI3BP, BRSK1, BRSK2, BRWD1, BSCL2, BTBD3, BTBD6, BTBD8, BTF3L4, C10orf88, C11orf24, C11orf68, C15orf61, C17orf75, C1QTNF4, C1orf216, C2CD2L, C2CD5, C3orf18, C5orf22, C6orf136, CAB39, CABLES2, CABP1, CACNA2D2, CACNB1, CACNB4, CACNG2, CADM2, CADPS, CALM1, CALM2, CALM3, CAMK2B, CAMK2G, CAMK4, CAMKK2, CAMSAP2, CAMTA1, CAMTA2, CAND1, CAND2, CAP2, CAPN1, CAPNS1, CAPS2, CARMIL2, CASD1, CASKIN1, CASTOR2, CBX6, CBX7, CCAR2, CCDC122, CCDC127, CCDC136, CCDC184, CCDC186, CCDC25, CCDC43, CCDC85B, CCM2, CCNDBP1, CCNI, CCNQ, CCSER2, CD320, CD34, CD46, CD47, CD99L2, CDC40, CDC42SE2, CDC50A, CDC7, CDH6, CDK14, CDK16, CDK5, CDK5R2, CDKL2, CDKL5, CDKN2D, CDS1, CDS2, CELSR2, CELSR3, CEND1, CENPS-CORT, CEP15, CEP170B, CEP68, CERCAM, CERK, CERT1, CES2, CFAP20, CFAP263, CFAP36, CFAP410, CFC1, CFC1B, CGREF1, CHAF1A, CHAMP1, CHCHD4, CHGA, CHGB, CHIC1, CHL1, CHM, CHML, CHMP3, CHMP7, CHN1, CHP1, CHRNA2, CHRNB2, CHST2, CHST8, CIAO1, CIAO3, CIAPIN1, CIDEA, CIMIP5, CINP, CIRBP, CISD2, CKAP5, CKMT1A, CKMT1B, CLASP2, CLBA1, CLCN3, CLCN4, CLCN6, CLEC2L, CLK4, CLOCK, CLSTN1, CLSTN3, CLTC, CLUL1, CLVS2, CMAS, CMC2, CMTR1, CNIH3, CNNM1, CNNM2, CNOT7, CNTNAP1, CNTNAP2, COA7, COBLL1, COL10A1, COL11A2, COL19A1, COL24A1, COL25A1, COL9A1, COL9A3, COPG1, COPS3, COPS7A, COQ10A, COQ4, COQ7, CORO2A, CORO2B, CORO6, CORO7, CORT, COX5A, COX6C, COX7A1, COX7A2, COX7B, COX8A, COXFA4, CPEB3, CPLX1, CPLX2, CPNE9, CPT1C, CRCP, CRH, CRHBP, CRMP1, CRTAC1, CS, CSRNP3, CTNNBIP1, CTPS1, CTSF, CTTNBP2, CUEDC2, CX3CL1, CYB561, CYB561D1, CYC1, CYCS, CYP1A1, CYP24A1, CYP2E1, CYP51A1, CYRIA, CYRIB, CYTH2, DAB2IP, DACT2, DACT3, DAGLA, DBNDD1, DCAF8, DCC, DCK, DCLK1, DCTN1, DCTN2, DCTN3, DCUN1D2, DCUN1D4, DCX, DDB1, DDHD1, DDHD2, DDX1, DDX25, DDX41, DDX42, DECR2, DEMA1, DEPDC5, DESI1, DGCR2, DGKI, DGKQ, DHCR24, DHRS7B, DHX30, DHX36, DHX57, DIPK1A, DIPK1B, DIRAS1, DIRAS2, DLAT, DLD, DLG3, DLGAP1, DMAC2L, DMXL1, DMXL2, DNAJA2, DNAJB14, DNAJC11, DNAJC16, DNAJC18, DNAJC27, DNAJC28, DNAJC5, DNAJC6, DNM1, DNM1L, DNM3, DOCK3, DOHH, DOP1A, DOP1B, DPP10, DPP6, DPP8, DPY19L2, DPYSL4, DPYSL5, DTD1, DTX3, DTX4, DUSP3, DUSP4, DYNC1H1, DYNC1I1, DYNC1LI1, DYNLL2, DYNLT2B, DYNLT3, E2F1, EBNA1BP2, ECPAS, EDC4, EDN3, EFR3A, EFR3B, EID1, EID2, EIF2AK1, EIF2B5, EIF3K, EIF4E, EIF4E2, EIF4E3, EIF4ENIF1, EIF4G3, EIF4H, EIF5A2, ELAVL2, ELAVL3, ELMO1, ELMOD1, ELOVL4, ELOVL6, ELP5, EMILIN3, EML2, ENDOG, ENDOV, ENO2, ENOPH1, ENSA, ENTPD3, ENTPD4, ENTPD6, ENTREP2, ENTREP3, ENY2, EPB41L1, EPB41L3, EPHA10, EPHB3, EPHB6, EPS15, ERLEC1, ETV5, EVI5L, EXOC3, EXTL1, EXTL2, EXTL3, F7, FAAH, FABP3, FADS6, FAM131A, FAM131B, FAM131C, FAM168B, FAM171A1, FAM174A, FAM204A, FAM216A, FAM217B, FAM219A, FAM219B, FAM221A, FAM228A, FAM234B, FAM241B, FAM3A, FAM3C, FAM43B, FAM76A, FAM78B, FAM81A, FAM8A1, FANCF, FANCM, FAR2, FARSA, FARSB, FASN, FAXC, FBLL1, FBLN7, FBN3, FBXL15, FBXL17, FBXL18, FBXL2, FBXL20, FBXO25, FBXO3, FBXO41, FBXO44, FBXO45, FBXO9, FBXW2, FBXW5, FBXW7, FCHO1, FDPS, FDX2, FEN1, FGF12, FGF13, FGF14, FGF9, FH, FHL2, FIBP, FIS1, FKBP11, FKBP8, FLOT2, FLRT1, FMNL1, FMR1, FNDC10, FNDC4, FNDC5, FOXRED1, FRA10AC1, FRAS1, FRG1, FRK, FRMPD1, FRMPD2, FRMPD4, FRS3, FSD1, FSTL4, FTSJ1, FXR2, FXYD7, FYRD1, G3BP2, GABARAPL1, GABBR1, GABRA1, GABRB2, GABRD, GABRG3, GAD1, GAD2, GALNT11, GAP43, GARNL3, GAS7, GBA1, GBA2, GBP4, GCC2, GDAP1, GDE1, GDI1, GDPD1, GEN1, GFOD2, GGT7, GHITM, GIGYF1, GIPC1, GIT1, GLCE, GLG1, GLMN, GLRB, GLS, GLS2, GLT1D1, GLYR1, GMPR2, GMPS, GNAZ, GNB1, GNB5, GNG3, GNG4, GNG7, GNL1, GOLGA2, GOLGA8B, GOPC, GOT1, GOT2, GPC1, GPCPD1, GPD1L, GPHN, GPI, GPLD1, GPR12, GPR137C, GPR149, GPR158, GPR3, GPR61, GPR85, GPRASP1, GPRASP2, GPS1, GPX4, GRAMD1B, GRIA3, GRID1, GRIK1, GRIK3, GRIN2A, GRK2, GRK6, GRM8, GRPEL2, GRSF1, GSK3A, GSK3B, GSS, GSTA4, GUCY1A2, GUCY1B1, HABP4, HAGH, HAGHL, HAPLN1, HAPLN4, HARS1, HBQ1, HBS1L, HCCS, HCN1, HCN2, HCRTR1, HDAC9, HDHD2, HEATR5B, HECW1, HECW2, HENMT1, HERC1, HERC2, HERC3, HGSNAT, HID1, HINT1, HIRA, HIVEP2, HLTF, HMCES, HMCN1, HMG20A, HMGB3, HMGCR, HMGCS1, HMOX2, HNRNPA0, HNRNPH2, HNRNPUL2, HPF1, HPRT1, HR, HS3ST5, HS6ST2, HSD11B1L, HSDL1, HSPA12A, HSPA13, HSPBP1, HYAL3, HYCC2, HYLS1, ICA1, ICMT, IDH3A, IDH3B, IDH3G, IDI1, IFT27, IFT54, IGLON5, IGSF21, IGSF8, IL17REL, ILRUN, IMMT, INA, INF2, INHA, INKA2, INPP4A, INPP5E, INPP5F, INPP5J, INSIG1, IPCEF1, IPO13, IPO9, IQCB1, IQSEC1, IQSEC3, IRF2BP1, IRGQ, ISCA1, ITFG1, ITGB1BP1, ITIH5, ITM2A, ITPK1, JADE2, JAKMIP1, JAZF1, JCAD, KATNAL1, KATNB1, KAZALD1, KBTBD3, KBTBD4, KBTBD7, KCMF1, KCNA1, KCNA2, KCNAB1, KCNAB2, KCNAB3, KCNB1, KCNC2, KCNC3, KCNF1, KCNH2, KCNH8, KCNIP1, KCNIP3, KCNJ11, KCNJ9, KCNK1, KCNMA1, KCNQ3, KCNS3, KCTD1, KCTD13, KCTD17, KCTD9, KDM2B, KDM4A, KIAA0232, KIAA0319L, KIAA0513, KIDINS220, KIF1A, KIF1B, KIF21A, KIF3A, KIF3B, KIF5C, KIFAP3, KIFBP, KIFC2, KIT, KLC1, KLC2, KLF13, KLF9, KLHDC2, KLHDC3, KLHL11, KLHL22, KLHL3, KLHL42, KLRC2, KPNA6, KRABD3, KRABD5, KRAS, KRT222, KRT5, KYAT3, LAMTOR3, LANCL1, LARP4B, LARP6, LASP1NB, LBH, LCMT1, LDLRAD4, LGALSL, LGI2, LGI3, LHFPL3, LHFPL4, LIAT1, LIG4, LIMK1, LIN54, LIN7B, LINGO1, LMBR1, LMBRD2, LMOD3, LMTK1, LMTK3, LNP1, LNX1, LONRF2, LPCAT4, LPGAT1, LRFN3, LRFN4, LRP11, LRP8, LRPPRC, LRRC14, LRRC17, LRRC20, LRRC4, LRRC40, LRRC47, LRRC4B, LRRC73, LRRC75A, LRRC8B, LRRTM1, LRRTM3, LRTM2, LSAMP, LSM11, LSM14B, LSR, LTN1, LURAP1, LYNX1, LYRM4, LYRM7, LYRM9, LZTS1, MADD, MAFG, MAGED1, MAGEE1, MAGEF1, MAL2, MANBAL, MANSC1, MAP10, MAP1A, MAP1B, MAP1LC3A, MAP2, MAP2K1, MAP2K2, MAP2K4, MAP2K7, MAP3K10, MAP3K12, MAP3K13, MAP3K9, MAP6, MAP7D1, MAP7D2, MAP9, MAPK8, MAPK8IP3, MAPK9, MAPRE2, MAPRE3, MAPT, MARK1, MARK2, MAT2B, MAZ, MBTPS2, MCAT, MCF2, MCHR1, MCM3AP, MCOLN1, MCRS1, MDGA2, MDH1, MDH2, MDP1, ME3, MEAF6, MECR, MEF2D, MEGF8, MEN1, METAP1, MFF, MFN1, MFN2, MFSD6, MGAT3, MGAT5, MGRN1, MGST3, MIA3, MICAL2, MICOS10, MICOS13, MICU3, MIGA1, MIGA2, MKRN1, MLF2, MLLT11, MLST8, MMP24OS, MOAP1, MOCS2, MORF4L1, MORN3, MOSMO, MPG, MPHOSPH8, MPND, MPP2, MPPED2, MRPL15, MRPL2, MRPL37, MRPL38, MRPL4, MRPL42, MRPL55, MRPS23, MRPS25, MRPS26, MRPS27, MRPS9, MSANTD3, MSTO1, MTCH2, MTFMT, MTFR1L, MTMR2, MTMR4, MTMR6, MTMR7, MTMR9, MTOR, MTX2, MTX3, MVD, MVK, MXRA7, MYADML2, MYBBP1A, MYCBP2, MYEF2, MYG1, MYH10, MYH7B, MYLK2, MYO5A, MYO5B, MYOZ3, MYPOP, MYSM1, N4BP3, NAA40, NABP2, NACAD, NACC1, NAE1, NAGPA, NALCN, NAP1L2, NAP1L3, NAP1L5, NAPA, NAPB, NAPEPLD, NAPG, NARF, NARS1, NAXD, NAXE, NBEA, NCALD, NCBP2AS2, NCKAP1, NCOA7, NCR3LG1, NDEL1, NDFIP1, NDFIP2, NDRG3, NDRG4, NDUFA10, NDUFA5, NDUFA8, NDUFAB1, NDUFAF4, NDUFAF5, NDUFAF6, NDUFB1, NDUFB10, NDUFB5, NDUFB8, NDUFB9, NDUFS1, NDUFS2, NDUFS3, NDUFS5, NDUFV1, NDUFV2, NECAB1, NECAB3, NECTIN1, NEFH, NEFM, NEGR1, NETO2, NEU3, NEURL4, NEUROD6, NF1, NFATC2IP, NGEF, NIF3L1, NIPA1, NIPAL2, NIPSNAP1, NIT2, NKIRAS1, NLK, NLN, NME5, NMNAT2, NMU, NNAT, NNT, NOL6, NOMO1, NOMO2, NOS2, NOVA1, NOXA1, NPLOC4, NPTN, NRDC, NREP, NRIP3, NRN1, NRSN1, NRSN2, NRXN2, NRXN3, NSF, NSG1, NSG2, NT5C3B, NT5DC1, NT5M, NTHL1, NTN4, NUAK1, NUDCD3, NUDT2, NUDT21, NUDT22, NUP93, NUTM2A, NUTM2B, NUTM2D, NUTM2E, NXPH1, NXPH2, NYAP1, OAT, OBSL1, OCIAD1, OGDH, OGDHL, OLA1, OLFM1, OLFM3, OPA1, OPA3, OPN3, OPTN, ORAI2, ORC4, OSBP2, OSBPL10, OSBPL1A, OSBPL5, OSBPL6, OSTN, OTUB1, OTUD3, OTUD7A, OXLD1, OXR1, P2RY12, P2RY13, P4HTM, PABIR1, PAFAH1B1, PAIP2, PAK1, PAK5, PALM2AKAP2, PAM, PANK1, PANX2, PAQR9, PARD6A, PARG, PARL, PARP6, PBX1, PCDHA1, PCDHA10, PCDHA3, PCDHA5, PCDHA6, PCDHA7, PCDHA9, PCDHAC1, PCDHAC2, PCDHB10, PCDHB11, PCDHB12, PCDHB13, PCDHB14, PCDHB15, PCDHB2, PCDHB3, PCGF3, PCLO, PCMT1, PCNX3, PCP4, PCP4L1, PCSK1, PCSK1N, PCSK2, PCYOX1, PCYOX1L, PCYT2, PDAP1, PDCD6, PDCD6IP, PDE10A, PDE4A, PDE6B, PDE8B, PDGFRA, PDHA1, PDHB, PDK3, PDP1, PDS5B, PDXP, PDZD7, PDZD8, PEBP1, PEF1, PEG3, PELI3, PER2, PEX11B, PEX16, PEX5, PEX5L, PFDN1, PFKM, PFKP, PFN2, PGBD4, PGBD5, PGP, PHACTR1, PHF20L1, PHKG2, PHYHIPL, PI4K2A, PI4KA, PIAS2, PICK1, PIGL, PIGS, PIGX, PIGZ, PIH1D1, PIK3C3, PIK3CB, PIK3R2, PIK3R4, PIN1, PINK1, PIP4P1, PIP4P2, PITPNA, PITPNB, PITRM1, PJA2, PKM, PLA2G6, PLBD2, PLCB1, PLCL2, PLD3, PLEKHA1, PLEKHB2, PLEKHJ1, PLPP6, PLPP7, PLXDC1, PLXNA2, PMS2, PNKD, PNMA1, PNMA2, PNMA3, PNMA6A, PNMA8B, PNPLA3, POLDIP2, POLR2B, POLR2E, POLR3E, POLR3F, POLRMT, POMGNT1, POMGNT2, POP7, PORCN, POU6F1, PPARGC1A, PPARGC1B, PPFIA3, PPIA, PPIP5K2, PPM1A, PPM1E, PPM1H, PPM1L, PPME1, PPP1R11, PPP1R12B, PPP1R12C, PPP1R14C, PPP1R16B, PPP1R2, PPP1R21, PPP1R3F, PPP1R7, PPP1R9A, PPP2CA, PPP2R1A, PPP2R2B, PPP2R2C, PPP2R5B, PPP2R5D, PPP2R5E, PPP3CA, PPP3CB, PPP3R1, PPP5C, PPP6R2, PPTC7, PRDM10, PRDM2, PRDX2, PRDX5, PREP, PREPL, PRICKLE1, PRKAA1, PRKACB, PRKAG1, PRKAR1A, PRKAR1B, PRKAR2B, PRKCB, PRKCE, PRKCZ, PRKRA, PRMT8, PROM1, PRPF40B, PRPS1, PRPS2, PRR4, PRRT3, PSMA4, PSMA5, PSMB2, PSMB5, PSMB6, PSMB7, PSMC2, PSMC3, PSMD1, PSMD11, PSMD12, PSMD14, PSMD2, PSMD3, PSMD7, PSME3IP1, PSMG3, PTCHD4, PTGES2, PTGES3L, PTGFRN, PTPA, PTPN11, PTPN3, PTPRD, PTPRN, PTPRN2, PTPRS, PTS, PVALB, R3HCC1, R3HDM2, RAB11A, RAB11FIP2, RAB11FIP4, RAB11FIP5, RAB14, RAB15, RAB22A, RAB2A, RAB39B, RAB3A, RAB3C, RAB3GAP2, RAB40A, RAB40C, RAB4B, RAB6A, RAB6B, RABEPK, RABGGTA, RABIF, RABL6, RAC3, RAD1, RAD23A, RAD51D, RAI1, RALB, RALGAPB, RALGPS1, RANBP6, RANGAP1, RAP1GAP, RAP1GDS1, RAP2A, RASA1, RASGEF1A, RASGRF1, RASGRP1, RASL10B, RBFOX1, RBFOX2, RBM11, RBM3, RBSN, RCAN2, RCHY1, RCN2, RCOR3, REEP1, REEP2, REEP5, RELCH, RELL2, REPS2, RERGL, RETREG2, REXO1, RFK, RFX5, RGP1, RGS4, RGS5, RGS7, RGS7BP, RHEBL1, RHOBTB1, RHOBTB2, RHOT2, RIC1, RIMKLA, RINT1, RITA1, RMND5B, RNASEH1, RNF11, RNF112, RNF123, RNF126, RNF14, RNF157, RNF170, RNF187, RNF215, RNF220, RNF26, RNF34, RNF41, RNF44, RNFT2, RNMT, RNPS1, ROCK2, ROGDI, RPGRIP1L, RPH3A, RPP25, RPRD1A, RPS6KA4, RPS6KL1, RPUSD1, RPUSD3, RRAGA, RTCA, RTF1, RTKN2, RTL8C, RTN1, RTN2, RTN3, RTN4, RUNDC1, RUSC2, RUSF1, RWDD2A, RXRB, SACS, SAE1, SAMD12, SAMD5, SAMM50, SANBR, SAP30L, SAPCD2, SARS2, SBK1, SBNO1, SC5D, SCAI, SCAMP1, SCAMP5, SCG5, SCHIP1, SCN1A, SCN1B, SCN2A, SCN2B, SCN4B, SCN8A, SCNN1D, SCOC, SCRN2, SCRN3, SCRT1, SCYL1, SCYL3, SDHA, SDIM1, SDR39U1, SEC14L5, SEC23A, SEC61A2, SECISBP2, SEH1L, SELENOH, SELENOI, SEMA3G, SEMA7A, SENP2, SENP5, SERF1B, SERINC3, SERPINI1, SERTAD4, SETD4, SEZ6, SEZ6L2, SFTPD, SFXN1, SGIP1, SGTB, SH3BGRL2, SH3GLB2, SHD, SIAE, SIK3, SKIC2, SKIC3, SKIC8, SKP1, SLC12A1, SLC12A5, SLC16A7, SLC22A15, SLC22A17, SLC23A2, SLC24A2, SLC25A11, SLC25A12, SLC25A14, SLC25A15, SLC25A27, SLC25A3, SLC25A32, SLC25A36, SLC25A4, SLC25A40, SLC25A44, SLC25A45, SLC25A46, SLC25A5, SLC25A6, SLC27A4, SLC28A2, SLC29A1, SLC2A11, SLC2A6, SLC30A4, SLC30A9, SLC32A1, SLC33A2, SLC35A1, SLC35B3, SLC35B4, SLC35E2B, SLC35E3, SLC35F1, SLC35F3, SLC35G1, SLC36A1, SLC36A4, SLC37A4, SLC38A1, SLC38A11, SLC38A5, SLC39A10, SLC39A3, SLC44A5, SLC45A1, SLC4A8, SLC66A2, SLC6A1, SLC6A12, SLC6A15, SLC6A17, SLC6A6, SLC7A1, SLC7A8, SLC8A3, SLC9A1, SLC9A6, SLITRK1, SLITRK3, SLX4, SMAP1, SMAP2, SMIM13, SMIM14, SMIM18, SMIM45, SMPD3, SMURF1, SMYD2, SNAP25, SNAP91, SNCB, SNN, SNORC, SNRK, SNU13, SNX10, SNX14, SNX16, SNX17, SNX22, SNX25, SNX30, SNX4, SOCS5, SOHLH1, SORL1, SOWAHB, SPAG7, SPATA2L, SPDEF, SPEF1, SPG7, SPHK2, SPIN1, SPIN3, SPNS2, SPOCK1, SPOCK2, SPPL2B, SPPL3, SPRED3, SPRN, SPRY4, SPRYD3, SPRYD7, SPTBN2, SPTSSB, SRD5A1, SREBF2, SRP19, SRPK2, SRSF2, SS18L1, SSBP3, SST, SSX2IP, ST3GAL3, ST3GAL5, ST8SIA1, ST8SIA3, ST8SIA5, STAM, STARD4, STAU2, STK24, STK25, STK39, STMN1, STMN2, STMN3, STRADA, STRBP, STRN4, STS, STUB1, STX1B, STXBP1, STXBP5, STXBP5L, SUCLA2, SUDS3, SUGP2, SULT1A2, SULT4A1, SUPT16H, SUPT5H, SURF2, SUSD5, SUV39H1, SV2A, SV2B, SVOP, SYCE1, SYNDIG1, SYNGR1, SYNGR3, SYNJ1, SYNJ2, SYNPO2, SYP, SYT1, SYT11, SYT12, SYT13, SYT15, SYT16, SYT2, SYT3, SYT4, SYT5, TAB1, TAB3, TAC1, TACC2, TACR1, TADA1, TAF13, TAGLN3, TANGO2, TAOK2, TARBP1, TATDN2, TBC1D10B, TBC1D22B, TBC1D25, TBC1D30, TBC1D4, TBC1D7, TBC1D9, TBCC, TBL1XR1, TCAF1, TCEA2, TCEAL7, TCERG1, TCF25, TCP11L1, TDRKH, TECPR1, TESC, TGFBRAP1, THEM4, THEM6, THOC5, THOP1, THY1, TIMM13, TIMM17A, TIPRL, TLE5, TLN2, TM2D3, TM7SF2, TMCC2, TMEM121B, TMEM129, TMEM132B, TMEM141, TMEM150C, TMEM151B, TMEM160, TMEM169, TMEM17, TMEM177, TMEM178B, TMEM179, TMEM222, TMEM229B, TMEM240, TMEM250, TMEM33, TMEM38A, TMEM63B, TMEM63C, TMEM8B, TMOD2, TMX4, TOGARAM1, TOM1L2, TOMM20, TOMM40, TOMM40L, TOMM70, TOP2B, TOPBP1, TOR1A, TOX2, TPBG, TPCN2, TPD52, TPI1, TPPP, TRAF3, TRAPPC10, TRAPPC11, TRAPPC13, TRAPPC14, TRAPPC2L, TRAPPC6B, TRAPPC9, TRIB2, TRIM2, TRIM23, TRIM3, TRIM33, TRIM37, TRIM44, TRIM46, TRIM66, TRMT9B, TRO, TRPC1, TRPC3, TRPC4AP, TRPM2, TRPT1, TRUB1, TSC2, TSHR, TSLIG3B, TSLIG3C, TSNAX, TSPAN5, TSPYL5, TSR2, TTBK1, TTBK2, TTC13, TTC19, TTC3, TTC39B, TTL, TTLL12, TTLL7, TTPAL, TUBA1B, TUBA4A, TUBB3, TUBG1, TUBG2, TUBGCP3, TUSC2, TXNL4A, UBA5, UBAP1L, UBE2E3, UBE2K, UBE2N, UBE2O, UBE2Q1, UBE2QL1, UBE2V1, UBE2V2, UBE3A, UBE3C, UBE4A, UBL4A, UBL7, UBLCP1, UBOX5, UBR3, UBXN6, UCHL5, UCK2, ULK3, UNC13A, UNC80, UQCC1, UQCRC1, UQCRC2, UQCRFS1, UQCRH, UROD, UROS, USF1, USHBP1, USP12, USP13, USP14, USP19, USP32, USP33, USP34, USP5, USP7, VAMP1, VAMP2, VAMP4, VAPB, VCPIP1, VDAC1, VDAC3, VGF, VILL, VIP, VKORC1L1, VMA21, VMA22, VPS11, VPS13D, VPS16, VPS18, VPS26B, VPS35, VPS36, VPS41, VPS4A, VPS50, VPS51, VPS53, VSTM5, VTA1, VWA5B2, VWC2, WDR12, WDR13, WDR35, WDR37, WDR47, WDR7, WNK2, WNT10A, WSB2, XKR4, XPO6, XTBD1, XXYLT1, YDJC, YEATS4, YJEFN3, YTHDC2, YWHAB, YWHAG, YWHAZ, ZBED5, ZBTB17, ZBTB22, ZBTB7A, ZC3H12B, ZC3H6, ZDHHC13, ZDHHC17, ZDHHC8, ZER1, ZFP1, ZFP14, ZFP64, ZFYVE27, ZFYVE9, ZIM2, ZMAT2, ZMYM2, ZNF175, ZNF223, ZNF25, ZNF324B, ZNF335, ZNF33A, ZNF365, ZNF385B, ZNF385D, ZNF449, ZNF48, ZNF512B, ZNF554, ZNF559, ZNF626, ZNF629, ZNF641, ZNF668, ZNF711, ZNF714, ZNF740, ZNF804B, ZNF839, ZNF875, ZNRF1, ZRANB1, ZSCAN1, ZSWIM4, ZWILCH, ZYG11B
Column: 13578_2024_1268_MOESM6_ESM.xlsx-DataSet_2-Unnamed_8; 13578_2024_1268_MOESM6_ESM.xlsx-overlap_genes-Unnamed_5

Genes (683): ABCA1, ABHD16B, ABHD2, ABHD3, ABHD4, ACAA2, ACOX2, ACSF2, ACSS3, ACTR3C, ADCYAP1R1, ADH5, AFF1, AFF4, AGPAT2, AGTRAP, AHNAK, AIDA, AIRE, AK3, AK4, AKAP12, AKAP13, AKNA, AKR1C3, ALDH18A1, ALDH4A1, ALDH9A1, ALPK1, AMZ1, ANKHD1-EIF4EBP3, ANKRD6, ANO6, ANTXR2, ANXA2, APOBEC3F, APOC1, APOE, APOL6, AQP3, ARHGAP18, ARHGAP28, ARHGAP36, ARHGAP42, ARHGAP5, ARHGAP6, ARHGEF26, ARHGEF28, ARHGEF40, ARHGEF5, ARHGEF6, ARRDC3, ASAP3, ATP2B4, ATP6V0E1, BACE2, BAG3, BAZ1A, BCAR3, BCCIP, BIRC3, BLVRB, BMP2K, BNIP2, BRPF1, BST2, BTG1, BTN3A1, BTN3A3, C16orf89, C17orf67, C1QL1, C1R, C1S, C4A, C4B, C5AR1, C6orf118, CA12, CA8, CACHD1, CADM1, CARS2, CASP4, CBFB, CBL, CCBE1, CCDC178, CCDC18, CCNG1, CCNK, CCSAP, CD180, CD40, CD44, CD58, CD59, CD63, CD81, CD83, CD99, CDCP1, CDHR3, CDK12, CDKN1A, CDKN2C, CFAP53, CFLAR, CHD3, CHI3L2, CHORDC1, CHPT1, CHST11, CILP2, CLIC1, CLU, CMC4, CNN3, CNOT6, COG5, COL21A1, COLGALT1, CPNE3, CREM, CRKL, CSF1, CSTB, CTBP2, CTH, CTSC, CTSZ, CXCL5, CXXC4, CYFIP1, CYP11A1, CYP2S1, DDAH2, DDIT4L, DDR2, DDX60L, DENND2B, DERL1, DHRS3, DHX34, DIAPH2, DNAI4, DNAJA4, DNALI1, DNASE2, DNPEP, DPP9, DPYSL3, DSC2, DSE, DTX2, DTX3L, DYRK3, DZIP1L, EDA, EHD4, EIF2AK2, EIF4EBP1, ELK1, EMILIN1, EMP1, EMP3, ENAH, ENO1, EPHX1, EPS8, ERBB2, ERLIN1, EVC2, EYA2, EZR, FAAP20, FABP5, FAH, FAM107A, FAM161A, FAM167B, FARP1, FBXO8, FERMT2, FERMT3, FGD4, FGF2, FGFR1, FHOD1, FKBP10, FKBP14, FLNA, FNBP1L, FNDC3A, FNDC3B, FOXJ1, FST, FSTL3, FTH1, FTL, FYCO1, FYN, FZD1, GABRA5, GABRB3, GABRE, GABRQ, GADD45G, GALM, GALNT10, GBP1, GCH1, GEM, GFPT2, GGCX, GLDC, GLIS3, GLUD1, GNA12, GNA13, GNAI3, GNG12, GOLGA3, GOLM1, GPD2, GPR137B, GPR176, GPR6, GPRIN3, GREM2, GRID2, GSDMD, GTF2A1L, GTF3C6, H1-2, H2AC11, H2AC17, H2AC4, H2BC18, H3-7, H3C12, H3C2, H3C7, HAP1, HCN4, HDAC1, HEBP2, HELZ2, HERC2, HERC5, HGF, HHIPL1, HLA-B, HMG20B, HMGN1, HMOX1, HSPB1, HSPB8, HSPD1, IFI16, IFI6, IFIH1, IGDCC4, IGFBP5, IKBIP, IL33, IL4I1, IL6ST, INAVA, ING1, INTU, IRAK2, IRF7, IRF9, ISG15, ITGAV, ITGB3, ITPRIPL2, KCNE4, KCNK13, KCNK7, KCTD6, KDM1B, KIFC1, KLF5, KLHDC8B, KLHL1, KPNA3, KRT33B, LACTB, LAP3, LDAF1, LGALS3, LGR4, LHFPL1, LHX2, LIMD1, LIMK2, LIMS1, LMAN1, LONRF3, LPIN1, LPP, LRCH2, LRP10, LRRC61, LSM6, LTBP1, LTBR, LUZP2, LZTR1, MAML2, MAOB, MAP2K3, MAP3K19, MAP3K20, MAP7D3, MAPK1, MAPK15, MAPK3, MAPKAPK2, MAPKAPK3, MATN2, MC4R, MCL1, MCOLN3, MDFI, MDFIC, MDK, ME1, MESD, METRNL, METTL9, MGARP, MGST1, MID1, MMD, MMP14, MOB1A, MOB1B, MOB3C, MORC4, MOV10, MPZL1, MR1, MSI2, MSN, MTMR11, MTMR3, MYCL, MYDGF, MYO16, NABP1, NADK2, NBPF10, NECAP2, NECTIN2, NEDD4, NEK6, NFATC1, NFE2L2, NFIL3, NFKB2, NIBAN1, NIPA2, NLRP1, NMI, NQO1, NR2E1, NSMCE3, NTN1, NTSR2, NUDT11, NUFIP2, NUPR1, NXNL2, OAS3, OPHN1, P3H2, P4HA1, P4HA2, PABPC4, PACSIN2, PALLD, PALM3, PARD3, PARD6G, PARP10, PARP12, PARP14, PARP9, PARVG, PBXIP1, PCBD1, PCDH15, PCDH20, PCLAF, PCOLCE2, PCSK5, PDE4DIP, PDGFC, PDLIM3, PDLIM5, PDYN, PEA15, PEG10, PELI2, PGAM2, PGAP1, PHF11, PHF21B, PID1, PIP5K1A, PIR, PKNOX1, PLA2G15, PLAAT4, PLAUR, PLB1, PLCB3, PLCD1, PLCE1, PLD6, PLEKHA4, PLEKHG2, PLEKHO2, PLOD1, PLOD2, PLSCR1, PLSCR4, PLTP, PML, PMP2, PNMA5, PNP, PNRC2, POR, PPBP, PPP1R14B, PPP1R18, PPP1R3B, PPP2R5A, PRDX1, PREB, PRKAB2, PRRX1, PSD4, PSMB8, PSME2, PTBP1, PTBP3, PTCHD1, PTPN13, PTPRZ1, PTTG1, PTTG1IP, PXDC1, PXN, PYCR1, RAB13, RAB20, RAB29, RAB31, RAB38, RAB39A, RAB3IL1, RAB8B, RAMP1, RAP1B, RAP2B, RASSF8, RAVER2, RBM12B, RDH10, RELA, RHOBTB3, RHOC, RHOD, RHPN2, RIC8A, RIGI, RILPL2, RIPOR2, RIT1, RNF114, ROM1, RP2, RPL18, RPL28, RPL36, RPL6, RPN2, RPS10, RPS11, RPS19, RPS27L, RPS3, RRAGD, RREB1, RRN3, RUBCNL, S100A10, S100A16, SACK1G, SAFB2, SAMD4A, SAMD9L, SAT1, SBF2, SBNO2, SCN9A, SCRIB, SCX, SCYL2, SDC1, SDC2, SDCBP, SEC61A1, SERP1, SERPINE1, SERPING1, SESN2, SFMBT2, SFN, SGSH, SH2D7, SH3BGRL3, SHC1, SLA, SLC15A3, SLC1A4, SLC25A39, SLC25A43, SLC26A11, SLC2A12, SLC2A4, SLC2A4RG, SLC3A2, SLC41A1, SLC44A3, SLC7A11, SLC7A6OS, SLC8B1, SMAD1, SMAD3, SMARCA1, SMARCD3, SMG1, SMG6, SMIM30, SMO, SOAT1, SOD2, SOX2, SOX4, SOX6, SP110, SPAG5, SPART, SPATS2L, SPR, SPRY1, SPTLC3, SPTY2D1, SQOR, SQSTM1, SRGAP1, ST13, STAT3, STIP1, STK17A, STK17B, STK32A, STON2, STX2, SWAP70, SYT17, TACR3, TAF7L, TAP1, TBC1D14, TBL1X, TCEA1, TCEA3, TCEAL9, TENT4B, TENT5A, TEP1, TG, TGFB2, TGFBR3, TGIF1, THAP2, TIMP1, TIMP2, TINCR, TIPE3, TJP3, TKT, TLE1, TLN1, TMC1, TMCO4, TMED5, TMED9, TMEM100, TMEM167B, TMEM176A, TMEM176B, TMEM255A, TMEM26, TMEM263, TMEM41A, TMEM47, TMOD3, TNFRSF10B, TNFRSF10D, TNFRSF11B, TNFRSF12A, TNFRSF1A, TNFSF13B, TNIP1, TNIP2, TOP1, TOR1AIP2, TOR1B, TOX3, TPD52L2, TPP1, TRIM14, TRIM21, TRIM25, TRIM27, TRIM4, TRIM5, TRIM52, TRIM56, TRIM6, TRIP13, TRPS1, TUBB2B, TXLNA, TXNRD1, TYW5, U2AF2, UBE2L6, UBE3A, UBTD1, UGDH, UNC119, UNC93B1, UNG, UPF1, USP18, USP46, VASP, VGLL4, VIM, VPS37D, WBP1L, WDR1, WDR6, WEE1, WSCD1, WWTR1, XPO1, YAP1, YIPF6, YKT6, ZBTB10, ZBTB8B, ZC3HAV1, ZCCHC18, ZCCHC2, ZFAND6, ZFP36L1, ZFR, ZMYM1, ZNF217, ZNF468, ZNF516, ZNF706, ZSCAN18
Column: 13578_2024_1268_MOESM6_ESM.xlsx-DataSet_3-DataSet_3; 13578_2024_1268_MOESM6_ESM.xlsx-overlap_genes-Unnamed_2

Genes (744): AASDHPPT, ABCA10, ABCB1, ABCB9, ABCC12, ABCG2, ABCG4, ABHD12, ABHD18, ABLIM2, ABTB1, ACLY, ACTR1B, ACY3, ACYP2, ADAM22, ADAM23, ADAMTSL1, ADCK1, ADCY1, ADGRL1, ADO, ADORA1, ADRA1D, AFG3L2, AGBL3, AKAP6, ALG13, ALOX12B, ANAPC1, ANAPC15, ANAPC5, ANAPC7, ANK1, ANK3, ANKS1B, ANKS6, ANXA6, APBB1, APPBP2, ARF5, ARFGEF2, ARHGAP44, ARHGEF9, ARIH2, ARK2C, ARL6, ARMCX5, ASB13, ASB8, ASH2L, ATG16L1, ATG2B, ATG4D, ATL1, ATP10B, ATP1A1, ATP1B1, ATP2B1, ATP2B2, ATP5F1A, ATP5F1B, ATP5MC1, ATP6V1A, ATP6V1C1, ATP6V1E1, ATR, ATRN, ATRNL1, BBOF1, BBS7, BCL11A, BECN1, BLVRA, BMERB1, BPNT2, BRAF, BRSK1, BTF3L4, C17orf75, C2CD2L, C2CD5, C3orf18, C3orf80, CABP1, CACNA2D2, CACNA2D3, CACNB1, CACNB4, CACNG2, CACNG7, CADPS, CADPS2, CALM2, CAMK2G, CAMK4, CAMTA1, CAND1, CAPS2, CARNS1, CCDC136, CCDC184, CCDC25, CD34, CD46, CD99L2, CDC40, CDK14, CDON, CELSR2, CENPN, CERCAM, CFAP36, CFAP92, CFL2, CHADL, CHAF1A, CHGA, CHIC1, CHML, CHMP3, CHRNB3, CIDEA, CLASP2, CLCN3, CLCN4, CLDN11, CLEC2L, CLMP, CLPX, CMC2, COL25A1, COL4A5, COL9A3, COPS3, COPS7A, CORO2A, COX4I2, COX7A1, CPLX1, CPLX2, CPSF3, CRADD, CRH, CRTAC1, CSRNP3, CTPS1, CTTNBP2, CTXN3, CUEDC1, CUTA, CYB5R2, CYB5R4, CYP26B1, CYRIB, DACT2, DAGLA, DCAF8, DCLK1, DCTN2, DCTN6, DCUN1D2, DDHD2, DDX1, DDX25, DEGS2, DEPDC5, DEPTOR, DGKI, DHX36, DHX57, DIRAS1, DIRAS2, DLAT, DLGAP1, DLK2, DNAJC18, DNM1L, DOP1B, DPP10, DPP8, DRGX, DTD1, DYNC1LI1, DYNLT5, EBNA1BP2, EDN3, EFCC1, EFNA5, EGFL7, EID2, EIF3K, EIF4E, EIF5A2, ELAPOR2, ELMOD2, ELOVL1, EMILIN3, EML1, ENO2, ENPP2, ENPP6, ENY2, EPHB6, EPS15, ERBB3, ERLEC1, ESAM, ESRRG, EXOSC5, EXTL1, EXTL2, FAAH, FAF1, FAM131A, FAM131B, FAM133A, FAM216A, FAM217B, FAM221A, FAM228A, FAM234B, FAM78B, FAM81A, FANCC, FANCM, FARSA, FARSB, FBLN7, FBXO25, FBXO9, FBXW7, FCHO1, FDPS, FEZ1, FGF12, FGF14, FH, FIBP, FIS1, FMN1, FNDC10, FNDC5, FRG1, FRYL, FSTL4, FTSJ1, FUT8, GABRA1, GABRB2, GABRD, GAD2, GALNT12, GALNT6, GARNL3, GDPD1, GFRA2, GJC2, GLCE, GLMN, GLS2, GMPS, GNB1, GNB5, GNG3, GOT1, GPCPD1, GPIHBP1, GPLD1, GPR12, GPR158, GPR37, GPR61, GPR85, GRIN2A, GSK3B, HACL1, HAPLN4, HARBI1, HCN1, HEATR5B, HECW1, HENMT1, HHIP, HIVEP2, HLTF, HMCN1, HMG20A, HPF1, HR, HS3ST5, HSD11B1, HSFY1, HSFY2, HSPA12B, HTR3B, HYLS1, ICA1, IDH3A, IFNA21, IFT52, IGFBP2, IGSF21, IL17REL, IL36R, INA, INIP, INKA2, INPP5F, INPP5J, INTS14, IPCEF1, IQCC, IQSEC3, IRGQ, ISCA1, ITFG1, ITFG2, ITIH5, ITM2A, ITPK1, KALRN, KATNB1, KBTBD3, KBTBD4, KCNA1, KCNA2, KCNAB1, KCNAB3, KCNB1, KCNB2, KCNC3, KCNH8, KCNJ11, KCNQ5, KCNS1, KCNS2, KCNS3, KDM2B, KIF17, KIFAP3, KLF9, KLHDC2, KLHDC3, KRABD3, KRT222, LAMB1, LANCL1, LARP6, LDB3, LEPROTL1, LGI3, LGR5, LIPE, LMBRD1, LMTK1, LNP1, LPCAT4, LRP8, LRRC8B, LRRC8D, LRRTM3, LRTM2, LSR, LTN1, LYNX1, LYRM4, LZTS1, MAG, MANSC1, MAP2K7, MAP6D1, MAP9, MAPK9, MAS1, MBTPS2, MCAM, MCF2, MCOLN1, MCRS1, MDH1, METAP1, MFN1, MIGA1, MOB3B, MON2, MORN1, MPPED2, MPV17L, MRPL1, MRPL2, MRPS9, MTFMT, MTMR2, MYG1, MYH7B, MYSM1, N4BP3, NAA40, NABP2, NAE1, NAP1L2, NAP1L3, NAPG, NARS1, NBEA, NCALD, NCR3LG1, NDRG3, NDRG4, NDUFA12, NDUFAF5, NDUFAF6, NDUFS1, NDUFV2, NECAB1, NECTIN1, NEFL, NEGR1, NEMP2, NET1, NEUROD6, NGEF, NIF3L1, NINJ2, NIPAL2, NLK, NME5, NMU, NOS2, NOSTRIN, NOVA1, NR2C1, NRBP2, NREP, NRN1, NRSN2, NRXN3, NSG1, NSMCE2, NT5DC1, NT5M, NTHL1, NTN4, NUAK1, NUDT2, NUP133, NUP93, NXPH3, OCIAD1, OPA1, OPN3, OPTN, ORC2, OTUB1, OXR1, PANX2, PAQR4, PARD6A, PCMT1, PCP4, PCSK1, PCSK2, PDE10A, PDHB, PDIK1L, PDP1, PEBP1, PELI3, PEPD, PEX5L, PFDN1, PFN2, PHYHIPL, PIDD1, PIGK, PIGU, PIGX, PIK3C3, PIK3CB, PIK3R1, PITPNA, PJA2, PKNOX2, PLCB1, PLEKHB2, PLEKHG3, PLEKHH1, PLLP, PLP1, PLXDC1, PLXNA2, PNMA8B, POLR2J2, POLR3E, POP7, POU6F1, PPARGC1A, PPIA, PPIP5K2, PPME1, PPP1R14C, PPP3CA, PPP3CB, PRDM2, PREP, PRICKLE1, PRKACB, PRKAR1A, PRKAR1B, PRKAR2B, PRKCB, PRKCE, PRR18, PRR4, PRRG1, PRRT3, PRSS12, PSMA4, PSMA5, PSMB2, PSMD12, PSMD7, PSME3IP1, PSMG3, PTCHD4, PTH2R, PTK2B, PTPDC1, PTPN5, PTPRD, PVALB, R3HDM2, RAB11A, RAB37, RAB3GAP2, RAB4B, RABEPK, RALGAPA1, RAMAC, RASGRF1, RBFOX1, RCAN2, RCOR3, RELL2, RFTN1, RGPD3, RGS4, RGS7, RHBDL3, RHOBTB1, RHOBTB2, RILP, RIMKLA, RIOK1, RMND5B, RNASE1, RNF157, RNMT, ROBO4, RPGRIP1L, RPH3A, RRAGA, RTKN2, RTN4, SAE1, SAMD12, SAMD13, SAMM50, SAP30L, SARS2, SBK1, SCAI, SCAMP1, SCAMP5, SCHIP1, SCN1A, SCN1B, SCN2A, SCN8A, SCRT1, SCRT2, SDIM1, SEC14L5, SEC16B, SEC23A, SECISBP2, SEMA4C, SEMA7A, SERINC3, SERTAD4, SETD4, SEZ6L2, SGIP1, SGK2, SH3TC2, SHD, SHLD1, SHROOM1, SKIC3, SLC10A4, SLC12A2, SLC22A15, SLC24A2, SLC25A12, SLC25A15, SLC25A3, SLC25A36, SLC25A4, SLC25A40, SLC27A4, SLC29A1, SLC35B4, SLC35G1, SLC35H1, SLC36A1, SLC38A1, SLC38A11, SLC38A5, SLC45A1, SLC4A8, SLC6A6, SLC6A7, SLC8A1, SLCO2A1, SMIM14, SMIM43, SNAP25, SNX14, SORT1, SPAG6, SPIN3, SPPL2B, SPRYD7, SPTSSB, ST8SIA1, ST8SIA5, STAC2, STAT4, STN1, STRADA, STRBP, STX1B, STX3, STXBP5L, SUCLA2, SV2A, SV2B, SYCP2, SYNPO2, SYT12, SYT13, SYT2, SYT3, TADA1, TADA2A, TARBP1, TAS2R39, TATDN2, TBC1D7, TESC, TESPA1, TEX47, TF, TIE1, TIGD3, TIMM17A, TM7SF2, TMEM121B, TMEM125, TMEM169, TMEM179, TMEM204, TMEM38A, TMEM63A, TMEM63B, TMTC4, TMX4, TNNT2, TOPBP1, TOR1A, TPP2, TRIM37, TRMT9B, TRPC3, TSLIG1, TSNAX, TTC23L, TTLL7, TTYH2, TUBA4A, TUBG1, TUBG2, TWF2, TXNDC16, TYSND1, UBA3, UBE2N, UBE2QL1, UBL7, UBLCP1, UCHL5, UGT8, UNC5A, UPP1, UQCRC1, UQCRH, USP16, USP32, USP33, UVRAG, VAMP1, VDAC2, VDAC3, VPS11, VPS33A, VPS36, VPS4B, VSNL1, VSTM5, VWC2, WDPCP, WDR12, WDR35, WDR54, WDR70, WDR75, YEATS4, ZBBX, ZBED5, ZDHHC17, ZFP14, ZFYVE16, ZIC3, ZNF223, ZNF25, ZNF33A, ZNF365, ZNF385B, ZNF48, ZNF487, ZNF711, ZNF804B, ZNF836
Column: 13578_2024_1268_MOESM6_ESM.xlsx-DataSet_3-Unnamed_7; 13578_2024_1268_MOESM6_ESM.xlsx-overlap_genes-Unnamed_6

Paper: PMC11212353 (part 3 of 6)
